Source: Rummagene, which extracts columns of genes from supplementary tables. Genes are given as human symbols even where the study used another organism, and not in the table's order.

Genes (13): MT-ND2, TCF7, IL7R, EEF1B2, PABPC1, CCR7, ANXA1, FTH1, RPL13, S1PR1, LTB, CD55, RPS12
Column: NIHMS1646561-supplement-3.xlsx-Fig_3_related_pathways-Supplementary_Table_2_The_genes_in_the_T_cell_functional_pathways
Caption: in the c7 immunologic signatures. These selected genes in each pathway were shown in **Supplementary Table 2**  Supplementary Table 2 The genes in the T cell pathways used in this study

Genes (24): GIMAP4, TRAT1, PLP2, CXCR3, CCR7, EOMES, LITAF, DUSP2, IL9R, TGFB1, APOBEC3G, TC2N, EEIG1, CNN2, TRMO, SH2D1A, GZMK, CST7, COTL1, HLA-B, RPS15A, RPS26, LDHA, CMC1
Column: NIHMS1646561-supplement-3.xlsx-Fig_3_related_pathways-Unnamed_1
Caption: in the c7 immunologic signatures. These selected genes in each pathway were shown in **Supplementary Table 2**  Supplementary Table 2 The genes in the T cell pathways used in this study

Genes (19): IER2, IFNG, TSC22D3, NR4A2, JUN, DUSP1, CD69, JUNB, SLC2A3, NFKBIA, CDKN1A, CCL4, CSRNP1, GADD45B, PPP1R15A, NR4A1, FOS, TNF, HSPA1B
Column: NIHMS1646561-supplement-3.xlsx-Fig_3_related_pathways-Unnamed_2
Caption: in the c7 immunologic signatures. These selected genes in each pathway were shown in **Supplementary Table 2**  Supplementary Table 2 The genes in the T cell pathways used in this study

Genes (28): CXCL13, GNLY, LAYN, JAML, CTSW, TNFRSF18, ITGAE, GAPDH, HLA-DRA, CXCR6, GZMB, LSP1, ACP5, AHI1, HLA-DPA1, GZMH, LAG3, CD74, ALOX5AP, PRF1, CCL5, GALNT2, HLA-DRB1, PTMS, ENTPD1, HLA-DPB1, KRT86, VCAM1
Column: NIHMS1646561-supplement-3.xlsx-Fig_3_related_pathways-Unnamed_3
Caption: in the c7 immunologic signatures. These selected genes in each pathway were shown in **Supplementary Table 2**  Supplementary Table 2 The genes in the T cell pathways used in this study

Genes (12): HNRNPUL1, FTH1, RPS26, CREM, SRGN, LDHA, TGFB1, ATP1B3, ZFP36, SH2D2A, SRSF2, PABPC1
Column: NIHMS1646561-supplement-3.xlsx-Fig_3_related_pathways-Unnamed_4
Caption: in the c7 immunologic signatures. These selected genes in each pathway were shown in **Supplementary Table 2**  Supplementary Table 2 The genes in the T cell pathways used in this study

Genes (13): IL2RA, HRAS, IFNG, BATF, CCR7, CD69, HMGCR, GZMB, IRF4, MTOR, PRF1, KRAS, PRDM1
Column: NIHMS1646561-supplement-3.xlsx-Fig_4_related_pathways-Supplementary_Table_2_The_genes_in_the_T_cell_functional_pathways_related_to_Fig_4e
Caption: in the c7 immunologic signatures. These selected genes in each pathway were shown in **Supplementary Table 2**  Supplementary Table 2 The genes in the T cell pathways used in this study

Genes (198): IQGAP3, STK39, PIF1, GTSF1, ORC6, SPRED1, FBXO5, ANGPTL2, CBFB, PTGIR, BLMH, SRSF12, GPR25, BCL3, NPLOC4, IFIH1, MELK, NUCB1, BEND4, TREX1, DAP, ANAPC15, CYB5B, FAM111A, STAU2, DNA2, ERMN, NUP62, KDM2B, MAPRE2, GLRX, NUP93, CHEK1, FKBP2, CDC25C, DEPDC1B, BMP2K, CDK2AP1, RPA2, ELF4, AMDHD2, INCENP, KIF20B, VASH1, MMD, KLHDC2, GNB4, SOD1, LGALS1, CARHSP1, STIL, EIPR1, DERL2, CLIC4, TUFT1, HMCES, PSMD14, CKAP2L, POLE, HIF1A, UBXN8, ABCC4, ACER3, EHD4, SNRNP25, ARHGAP19, PCNA, BRIP1, CA13, CEP83, FMR1, UBR5, STOM, POC1A, TPBG, ANKRD50, KLC3, POLH, PRICKLE3, TNFRSF9, LSM2, TUBB3, SHC4, CDC45, UBASH3B, DUSP14, EXO1, SH3RF1, MYBL1, PSMD13, RAF1, TUBE1, DUSP4, SMTN, RPA1, CIT, HMGB3, CYTH2, FIGNL1, EXPH5, WDR62, CYP11A1, CMC2, HMMR, E2F8, TIMP2, UBE2T, THOC6, FAM81A, RAD51AP1, RORC, RPP25L, ERBB3, BCAT1, TPI1, RCC1, TOX2, TRIP12, PRELID3B, CARNMT1, CCDC18, PDSS1, GSTM5, ESM1, FRMD4B, UBR7, CPD, ADAP1, GINS2, RAPGEF5, TYMS, EPDR1, RTCA, GPD2, PRELID2, PMCH, HMOX1, MTCH1, SRGN, ANXA7, LITAF, CASP7, INTS7, SLC25A10, NELFE, MMP16, SELENOH, ATP1A2, FAM156A, FUT4, MAP2K3, CENPN, GSR, BLM, KIF18A, RAB6A, BUB1, GCNT1, APIP, IL10, ACTG1, FAXC, OSBPL9, SERPINF1, IL1R2, ICA1, DSP, FHL2, PRICKLE1, PMVK, UBL4A, CD81, NSMAF, SH2D2A, LCLAT1, KIF18B, ZBTB32, RBM44, SLC12A8, SEMA4C, NHSL3, GCG, SLC25A20, PYCARD, FARP1, FOXM1, H2AX, IL12RB2, KNSTRN, EIF4H, PASK, CDKN1A, EHBP1L1, TMPO, G2E3, LRR1, SMC6, HMGN3
Column: NIHMS1646561-supplement-3.xlsx-Fig_4_related_pathways-Unnamed_1
Caption: in the c7 immunologic signatures. These selected genes in each pathway were shown in **Supplementary Table 2**  Supplementary Table 2 The genes in the T cell pathways used in this study

Genes (196): OR6A2, CDKN2D, TIGD5, G0S2, SLC25A28, FGD1, PSTPIP2, SLC38A4, CBFA2T3, MAST2, ZNHIT3, LAMA4, SAA4, CCND1, FKBP5, ITGAV, SRMS, PRAF2, HSPA5, KLF4, NUP62, KLF12, RIOX2, EMC4, SLC6A6, CFI, SLC30A1, RAX, NAB1, NCK2, CAPZA2, DPF3, NKAIN1, RENBP, DVL2, CYP2A6, MFNG, DEGS1, TPBG, THAP7, ENO1, MIF4GD, GFRA1, PHLDA2, TULP3, CA3, LCT, P3H3, SEC23A, LDAF1, SWAP70, FZD9, IFIT3, CMA1, HOXB7, FRAT1, CSRP1, TSFM, SENP6, EIF2B4, EOMES, CTSC, INMT, POLR3A, DUT, CRX, UFD1, GJA4, IBSP, OPRD1, OMD, TRHR, PRPF8, CCN1, CREBBP, MLLT1, TMEM230, PGAM2, MRPL3, ROBO3, CAMK2D, SYNGR2, CAT, MEST, KCMF1, IER3, MRPS7, REG3G, POLR3D, AFG2A, TUSC2, KPNA6, CELF1, DNAJB13, DDX10, DEK, PIP4K2C, PLAU, CDC50B, E2F5, RASA4, EFNA5, PON1, HPD, LGALS9B, IL1R1, CCKAR, IL1A, SYT7, NCOA1, RAB5A, IFIT2, MORC4, HTR3A, SRPK1, NRCAM, COX7A1, TENM1, RGS4, FOSB, PCDH7, RERE, FOLR2, MCM5, SLC35A2, APBA2, COASY, THOC7, MRPS18B, PTPN23, GNPTG, COL8A1, STX2, CLP1, C9orf78, CD70, VAPA, KAT7, SLC22A12, GABRB1, KCNK3, TMT1A, SNX2, MAPKAPK5, LITAF, P2RX6, CCL4, ZNF574, PRSS58, DCAF13, NAA11, KRT6A, SAR1A, KANSL2, FCER2, FKBP10, MYO10, SIRT2, PSMC1, DKK3, FAM110A, RNASE3, TFEB, TALDO1, SLC20A1, MTHFR, SEMA6C, TTF1, MBD4, KTN1, GRPEL2, POU3F3, CIDEC, MXI1, THBS3, PEMT, SFTPC, LAMA5, CLPTM1L, CCDC6, EPHB2, MYT1, XCR1, CDV3, ZDHHC9, TBC1D23, MSH3, CCDC28B, PRPF39, SON, TBPL1, TEKT2, SEC22B, RYK, IQGAP2, WNT10B
Column: NIHMS1646561-supplement-3.xlsx-Fig_4_related_pathways-Unnamed_2
Caption: in the c7 immunologic signatures. These selected genes in each pathway were shown in **Supplementary Table 2**  Supplementary Table 2 The genes in the T cell pathways used in this study

Genes (196): MRAS, ATXN1, CMTR1, LCOR, BDP1, ATF3, PAFAH1B1, NEU2, MYORG, PDE4D, BCAS1, PGM5, ALG14, APIP, SHCBP1L, DCTN5, MORC2, TOX3, NUDCD1, RGMA, CAPN9, P2RY14, DNAJB4, GCNT2, DDX20, CLASP1, CDK9, SGTA, MFSD12, CENPU, LRRC59, CLTC, CLIC4, CCDC32, EGLN3, B4GALT7, EIF3B, RTL5, ELN, HNRNPM, PAK1IP1, ERP27, ALS2, MED7, POLR3A, RIPOR2, APPBP2, KIRREL3, BTD, SDR42E1, CD80, FAM53B, CLVS2, RALYL, TMEM161B, CCNO, DACH1, MMP3, GUCY2C, TAL1, SRRM1, PAPPA2, U2SURP, SGK1, GNGT1, FSCN3, BDKRB2, RBL1, CYP7A1, TRAT1, CHCHD2, DISP1, PSEN1, DRGX, NDUFAF8, QRICH1, IL12RB1, SERPINB11, OR4E2, TRIO, CGAS, KCNE3, AGO3, TAF9, YTHDF2, VWA3A, GTF2H1, KRT4, PKD2L2, DOP1A, FAM120C, TMEM248, SBDS, ABCC3, SLC1A4, AVEN, CHIC2, RGS13, GALNTL5, GHSR, WDR45B, PPP2R5E, IL10, SYT12, CEP57L1, TMEM181, EIF4A1, NAA50, ZNF18, CLP1, CKAP2L, SIPA1L1, EIF2B3, HDHD3, GNPDA2, TIPRL, CYP4A11, SLX4IP, CERCAM, MDH2, BICD2, ZCCHC2, BCAP29, ATP1B3, TRIM66, ANKRD34A, LYRM9, DCAF17, GABARAPL1, GTF2F2, KIF5B, ACAD8, MRPS30, VWC2, EEPD1, XYLB, TNFAIP6, ALX1, ACTC1, SSPN, USP37, PCCB, CYP2C8, RAB1A, PIGH, IMP4, DDX39A, CEP128, NUDT3, AMMECR1L, GRPEL1, TOP3B, ACER2, MAB21L3, PLAG1, DNAJC24, IL33R, MAPRE1, ASNS, TMED5, ST18, CSMD1, CCDC171, RPAP3, SEC24D, EIF2B5, SPART, RHBDL2, WNT5A, UMODL1, C3orf22, XPNPEP3, PTPRM, MYO3B, RPN1, PRKACA, RBM25, C21orf91, AGPS, GCAT, NEURL1, AKAP19, ST13, LYPLA2, DNAJC12, EXOSC8, CARNMT1, TMEM97, PCDHB3, TAF1B, CUL3, OAZ2, NDUFA12, NUCB1, COQ3, NUP43
Column: NIHMS1646561-supplement-3.xlsx-Fig_4_related_pathways-Unnamed_3
Caption: in the c7 immunologic signatures. These selected genes in each pathway were shown in **Supplementary Table 2**  Supplementary Table 2 The genes in the T cell pathways used in this study

Genes (133): MPHOSPH10, RAD50, ZC3H15, CASP3, ATP9B, USP46, TBL1X, CBFA2T2, SESTD1, IDI1, DNAJB2, ZHX3, CPEB2, LARP4, ACER3, PPP1R3B, RNF115, PLS3, SCN7A, MDM2, DEK, ADSS2, TIAL1, SAMSN1, CUL2, UTP14A, HACD2, KPTN, RNF11, MMD, FANCM, TBC1D7, HINFP, CLPX, GRINA, TRO, DNM1L, CENPC, SH3BGRL, TBC1D5, NSMCE2, TPMT, CENPF, MRPL32, DARS1, NR4A1, CEP83, ORC2, NPEPPS, LY96, DTX3, POGLUT3, PDE4DIP, TPTE, RIBC1, PTMA, HAUS6, ARHGAP12, CTSD, POMT1, PLPP1, CDC14A, EIF2AK4, UBE2Q2, FAF2, GOLGA7, DNAJC3, CEP192, ASZ1, FOLR2, ABCA7, USP37, SERPINB12, APAF1, PRDM5, AHRR, SLAMF6, MIS12, UHMK1, AIFM2, ACACA, BCAP29, GSPT2, SNX16, LAGE3, SRGAP2, SLC33A1, CCDC122, POLK, GPR34, GNA13, HNRNPA3, RAF1, TMBIM1, LGR4, HNRNPLL, NFYA, MRGPRF, VPS33B, NAV2, SLC30A6, FBXW11, HOOK1, VNN1, RNF25, HELQ, MFSD6, TERF2IP, A1CF, PHACTR4, PCGF6, GNL2, EEF2K, RFX5, CYSLTR2, TNPO3, BLTP3B, TMX1, SHROOM2, CX3CR1, ODF2L, ARHGAP5, SCNN1G, MRFAP1, CEP170, NEK4, SBF2, HNRNPD, PPP1R15B, USP1, CCDC70, DHX29, PTGER2
Column: NIHMS1646561-supplement-3.xlsx-Fig_4_related_pathways-Unnamed_4
Caption: in the c7 immunologic signatures. These selected genes in each pathway were shown in **Supplementary Table 2**  Supplementary Table 2 The genes in the T cell pathways used in this study

Genes (190): PLPP2, PMAIP1, FTMT, ACO1, AGTR1, CDC5L, CRLF2, LTA, PPCDC, DCP1A, FPGS, UGT2B10, COX5A, LPAR3, CMPK2, GM2A, AK7, RPL27A, ADCY9, ABCD2, PRIM2, CARS1, ALG9, HSD17B2, CCND2, TAF9, CDA, POLD4, GFPT1, PPP3CC, CCR2, CACNA1S, PTH2R, DGAT1, GGT1, LAMTOR3, SETD1A, GRID1, UGT2A3, IPMK, FLT1, NT5C2, S1PR4, CD70, GADD45G, PGK1, PLA2G3, CERK, HAGH, ASNS, TGFB1, MCEE, INPP5D, STX10, YWHAH, CASP3, SCP2, AHCY, CCL26, POLR2H, PSMD3, CCNB2, CACNA2D4, UGT1A5, SEPHS1, POLR1H, ALG12, PIDD1, PHKA1, ADH5, PIP4K2B, GALR2, AOC3, ABL1, PIGX, CYP1A1, ADH1A, PIK3CB, CCNE2, CALM2, RAC2, SEC11A, ACSS3, LYN, DRD4, DLAT, BMPR2, GUCY1A2, STX19, NEU1, PDE6H, RAF1, AWAT2, SLC27A2, ADRB2, JMJD7-PLA2G4B, GRIN2A, ADRA2A, LDLRAP1, EGFR, HADH, PLPP3, GYS2, ALOX12, XCR1, RPA3, GPD1L, RPL34, LIF, LIPA, CYP2C9, TP53AIP1, ALAS2, LTB4R2, P4HA1, SIAH1, FMO5, MGAT3, RAD50, ITPKB, PSMC6, GSTA1, BDH1, GADD45B, PRKACB, RFC2, STMN1, ODC1, ADI1, PLCD1, DPYD, GAD2, AMDHD2, UGT2A1, HADHB, CCL14, MAP2K2, TCIRG1, LDHD, GNS, PRPF38A, TREH, NDUFB6, BUB1, ABCA1, PRPS2, ALDH3A1, ADSS1, ARSA, GPAT2, GGT7, ENTPD1, GCAT, PSMB11, RPS6KA2, FABP7, AARS1, GOT1, CCR6, ACADM, BRAF, DCXR, ABL2, GPX5, SRSF2, GTF2H3, SLC8A1, RPN2, B4GALT1, HGSNAT, CPS1, PRKACG, SYNJ1, YWHAE, UGT1A10, LYPLA2, LSM3, HMGCS1, GNPDA2, EFTUD2, HACD2, MDH1, LAPTM4A, DCP1B, SDS, ATG4B, POLR2B, NRG2, PPP1CA, WARS1
Column: NIHMS1646561-supplement-3.xlsx-Fig_4_related_pathways-Unnamed_5
Caption: in the c7 immunologic signatures. These selected genes in each pathway were shown in **Supplementary Table 2**  Supplementary Table 2 The genes in the T cell pathways used in this study

Genes (187): GOT1, UGT2B7, AKT2, PNLIPRP2, GALT, IL4I1, HSD17B12, B4GALT4, CHST4, PLPP1, FPR1, PIGG, IL15RA, TYMP, CYP26C1, SYNJ2, ALDH7A1, ALDH5A1, SORD, CES1, HTR4, RAD50, INS, RAC1, SULT2B1, CCNE1, CYP3A5, CYP2E1, CAMK2G, GNG5, FGF6, ATP2B2, COX7A2L, LYN, PTAFR, DNMT3B, MKNK2, CCKAR, PRKCA, CACNA1I, IFNG, ABCB8, IL5RA, SOAT2, PSME2, METTL2B, UGP2, IFNGR1, POLL, GSTK1, GRM5, PLPP2, UGT2A3, TAB1, ALDH2, ACOX2, DUT, CDC16, C1GALT1, ABCC8, SPTLC2, PLCB3, M6PR, GNG12, MT-ATP8, PLD1, TBXAS1, MAN2B1, ALDH9A1, ULK2, RBX1, MAP2K7, IDUA, ACO2, PIK3CD, GALC, POLR2G, MAP3K20, GLS2, ADCY1, POLR3B, EDC4, BAAT, GDF5, CYSLTR1, CACNA2D1, PIK3R1, HAGH, EHHADH, TAF4B, GSTM2, POLR3D, FTCD, CDC42, POLR1D, GGT1, DPYS, TIAM1, ALDH6A1, TRIM37, RPS9, CLTB, SFN, ADORA2B, ACER2, PTH2R, ATP12A, LAPTM4B, RPA4, IDS, AP3S2, B4GALT1, QDPR, CDKN2A, AMH, ITCH, PPP3CA, RPL3, PNP, GK, LPAR2, ATG12, XAB2, FADS2, HNRNPU, VAMP3, CCNE2, AKR1B10, SUOX, IFNL1, GNG7, DHRS9, LCMT2, NT5C3A, RELT, LTC4S, CYP1A1, OXCT1, BCAT2, TAF2, MAP2K3, FPGS, GLB1, UGT1A10, ETNK2, GSTT1, PGAM4, RYR2, ADCY8, POLR1A, TRPV1, CLTA, GMPR, GFPT2, IFNA7, BUB3, CXCL10, ADCY6, PRUNE1, TREH, RNASEH2A, PIGZ, UGT1A9, CHMP4A, GRB2, RBKS, DGKQ, ABCA13, ATP6V1H, HTR1A, MGST3, PRIM2, NT5C1A, GSTA4, TSHR, TAF11, EDAR, GUCY2D, FDFT1, ATP6V0A2, TCIRG1, BCAT1, UGT2B4, RDH11, GSTM3, HRH1, CNTF
Column: NIHMS1646561-supplement-3.xlsx-Fig_4_related_pathways-Unnamed_6
Caption: in the c7 immunologic signatures. These selected genes in each pathway were shown in **Supplementary Table 2**  Supplementary Table 2 The genes in the T cell pathways used in this study

Paper: PMC7799492
